Gene lists read by software from the paper's tables and supplementary files (Rummagene). Names were converted to human gene symbols, whatever the organism studied; row order is not kept.

Genes (11): AQP9, GRIK2, DEGS2, LRP1, IGF2, SSTR1, MAPKBP1, STIP1, PLEC, TGM4, CLCN4
Column: ECE3-15-e72815.nxml-TABLE_2-Gene_ID

Paper: PMC12723445
